Source: Rummagene, which extracts columns of genes from supplementary tables. Genes are given as human symbols even where the study used another organism, and not in the table's order.

Genes (101): RPL5, RPL26, RPS3A, RPL41, SCN1A, RPS10, RPS5, RPS3, RPL19, RPS18, RPS14, RPL29, RPL4, HLA-DQB1, RPL13A, RPL39, RPS23, RPL31, RPS15, RPL3, HLA-DMB, RPS28, RPL24, RPS13, RPL21, RPL7A, RPL12, RPL11, HLA-F, RPS8, HLA-DPB1, RPS4X, HLA-DQA1, RPL36A, HLA-B, HLA-DRA, RPL9, RPS2, RPL34, RPS21, HLA-G, RPS24, RPLP0, HLA-DPA1, HLA-DQB2, HLA-DOA, RPS19, RPS17, RPL36, HLA-C, RPL18A, RPS15A, RPS6, RPL18, RPL27, RPL8, RPS26, RPS12, RPL32, RPL37, SCN4A, RPS29, RPS25, RPSA, SCN3A, RPL14, RPL10, RPS27, RPS16, RPL35, HLA-DRB5, RPL13, RPL17, RPL28, RPS20, RPS9, RPLP1, RPS27A, RPL37A, RPL30, RPL15, RPL35A, RPL22, RPL6, RPL23A, HLA-A, HLA-DQA2, HLA-DOB, HLA-DRB1, RPL38, SCN5A, RPL23, RPL7, RPLP2, RPL10A, RPS7, SCN1B, RPS11, HLA-DMA, RPL27A, HLA-E
Column: 13059_2022_2606_MOESM6_ESM.xlsx-Positive_Control_Gene_Groups-Unnamed_1
Caption: protein component of the ribosome were used as positive controls (Additional File 4: Fig. S1**6**)  Additional file 6. Positive control gene groups used for evaluation of RUVCorr parameters

Genes (109): HLA-DRA, SCN4A, RPL17, RPL18A, SCN4B, RPL39, HLA-DQA1, RPS6, RPL18, RPL34, RPL35A, RPS19, RPL21, RPL37, RPS21, RPL11, HLA-DPB1, HLA-A, HLA-DMB, RPSA, RPS13, RPS23, HLA-DQB1, HLA-F, RPS20, RPS25, RPS26, HLA-DQA2, RPS28, SCN8A, RPS24, RPS3A, RPL35, RPL26, RPS9, RPL22, SCN7A, HLA-DPA1, SCN1A, SCN1B, RPL29, RPL3, RPL28, RPS11, RPLP1, RPL8, SCN5A, RPL13, RPL12, RPS15A, RPL14, RPL10, RPS16, RPLP2, RPL4, HLA-DQB2, RPL10A, SCN11A, RPL30, RPL5, RPS5, RPL32, RPL36A, RPL23A, RPL31, RPS17, RPS14, RPS8, SCN3A, RPL6, RPL36, SCN2B, HLA-DMA, RPLP0, RPS18, RPS27, HLA-DQB3, RPS12, RPL41, RPS10, RPL7, RPL24, HLA-G, RPL19, RPL23, HLA-E, RPL9, RPL7A, HLA-DOA, SCN3B, RPS2, HLA-C, RPS29, HLA-DRB5, HLA-B, RPS3, RPS27A, RPS15, RPL13A, HFE, RPL15, RPL27, HLA-DRB1, RPL27A, HLA-DOB, RPS7, RPL37A, RPS4X, RPL38
Column: 13059_2022_2606_MOESM6_ESM.xlsx-Positive_Control_Gene_Groups-Unnamed_2
Caption: protein component of the ribosome were used as positive controls (Additional File 4: Fig. S1**6**)  Additional file 6. Positive control gene groups used for evaluation of RUVCorr parameters

Paper: PMC8812044
